Source: Rummagene, which extracts columns of genes from supplementary tables. Genes are given as human symbols even where the study used another organism, and not in the table's order.

Genes (15): ALDOA, CST3, LDHA, NNAT, VKORC1, RHEB, STC1, CPE, CAMK2N1, TUBB6, MT2A, RGS16, PLAUR, NBPF20, CDK5RAP2
Column: fonc-15-1629102.nxml-Table_1-Gene

Paper: PMC12328164
